Paper: PMC4635191
Source: Rummagene, which extracts columns of genes from supplementary tables. Genes are given as human symbols even where the study used another organism, and not in the table's order.

Column: bcj201582x1.docx-0-
Caption: Click here for additional data file
Genes (7): BCL2, IKBKB, IKBKE, NFKB1, NFKB2, NFKBIA, PDE8A
